Paper: PMC12084419
Source: Rummagene, which extracts columns of genes from supplementary tables. Genes are given as human symbols even where the study used another organism, and not in the table's order.

Column: 41419_2025_7713_MOESM1_ESM.docx-3-Gene_Name
Genes (9): SLC2A1, KIFC1, USP25, CDK4, GAPDH, LDHA, HK2, CDK2, MYCBP

Column: 41419_2025_7713_MOESM12_ESM.pdf-23-INIP
Genes (58): SSU72, SLC25A4, TES, ADAR, HERC5, MOV10, MPG, SF3B3, RBM12, BLOC1S2, TRMT2A, ADAM15, DLG1, RASSF8, OXA1L, RBM28, VRK2, MRPS11, CEBPZ, PDCD4, ATP5PB, KIF22, CTBP1, GORAB, RAB9A, RBM8A, FMNL1, ETFB, MTX2, AIMP1, URI1, PRKCD, MAGED2, UPF2, CTH, EFR3B, PGP, PPP1R18, C15orf40, SNX33, TRIM27, ATL3, NCAPG, SPTY2D1, HARS1, RUVBL1, POLR3A, C19orf25, ACOX1, BABAM2, YES1, DPM1, COBLL1, FXR2, UHRF1, HAUS1, USO1, PKN2

Column: 41419_2025_7713_MOESM12_ESM.pdf-37-WAPL
Genes (58): MSN, PALM3, TARDBP, MPRIP, PTPRN2, ERICH1, DDX31, NEDD4L, MGMT, FN3KRP, CLTCL1, OXSR1, CAMK2D, PPP6R1, PUS1, ZMAT2, ORC2, ALDOA, ATP5ME, EEF1D, MTX1, LEMD2, DDX3X, WASL, MSLN, IRF2BPL, EFHD2, PARVB, ARF4, ANXA2, G3BP1, PTGES, PSMA5, DNAJC7, MRPL43, AP2S1, TCP1, SPC24, CUL4A, RPS2, PYCR3, PRKAA1, NUP107, TMPO, CALML5, TRIM23, HSPA1B, TFG, DHX40, UQCRC1, MED22, UBE2I, FKBP5, ILF3, SART3, KIF21A, CMTR1, P4HB

Column: 41419_2025_7713_MOESM12_ESM.pdf-51-RIN1
Genes (58): RPL26L1, TBP, RPL17, CDSN, CTPS1, RPS18, RPS13, NOL7, ZNF593, NUP210, MRPL22, RPL29, C11orf98, RPS24, RPL23A, NCOR2, CAV1, DIMT1, RPAP3, FTH1, TRIM21, USP14, GOLGA3, FAU, S100A9, EIF2A, H1-4, RPS23, PGAM5, FABP5, SHMT2, H1-0, SUB1, TNPO3, SCAMP3, LACRT, PRKCSH, SUGT1, C4A, MMS19, LLPH, STEEP1, RPS7, RPL27A, ATL1, LARS1, RPS4X, APOA1, PFN1, MRPL34, NIFK, SON, PUF60, H1-5, LUC7L3, NOL12, RPS15, DST
